Paper: PMC11475257
Gene lists read by software from the paper's tables and supplementary files (Rummagene). Names were converted to human gene symbols, whatever the organism studied; row order is not kept.

Column: CCADD-20-1070_SD1.pdf-0-Genes
Genes (12): BAK1, BAX, CASP1, CASP3, CASP4, CASP5, CHMP2A, CHMP2B, CHMP3, CHMP4A, CHMP4B, CHMP4C
